Paper: PMC12766747
Source: Rummagene, which extracts columns of genes from supplementary tables. Genes are given as human symbols even where the study used another organism, and not in the table's order.

Column: v1.xml-TABLE_1-Unnamed_0
Genes (6): CD274, CD69, IL2, IL4, LAMP1, TNFRSF4
